Source: Rummagene, which extracts columns of genes from supplementary tables. Genes are given as human symbols even where the study used another organism, and not in the table's order.

Genes (122): MANF, NDUFA8, NUCB1, CALU, TUBB8, CKB, UCHL1, SREBF1, HMGA2, TPI1, MLEC, P4HB, HYOU1, PLBD2, PPT1, ERP29, THNSL1, MRPL21, TGFB3, TPR, HNRNPA2B1, GLG1, ERLIN2, HSPA8, CRMP1, KCTD12, GOLGA2, CRB1, SCG2, TIMM8A, SRPX, NEFL, PRKAR2B, SRSF1, MAP1B, DNLZ, LRP1, RANGAP1, LCAT, CHRNA7, CENPV, GANAB, RAB6A, TUBB4A, NAPB, DCX, ACOX1, HSD17B10, EIF4A3, DPYSL2, HNRNPA1, RAB2A, ARRB1, TOMM70, BACC1, TUBB2B, RAB1A, TRA2B, H2AC7, AIMP1, LYRM7, TPM2, HDHD5, DHX9, EMD, FAU, SUPT16H, ALDOA, DDX5, QDPR, NIPSNAP3A, RPL3, IMMT, FKBP8, RAB1B, EEF1G, PPIA, STMN2, HNRNPH1, RPS8, PPIH, PDIA6, TPM3, NEFM, SRSF3, BPHL, LAP3, PEX14, PRDX2, RPN1, GRSF1, HSPA5, MATR3, TUBB4B, METAP1, SLC25A4, SERPINI1, VGF, EDA2R, OS9, CCAR2, TIMM10B, NUMA1, STMN1, HMOX2, SMARCC2, ANXA9, UGGT1, WTAP, PRKCH, DPYSL3, GDI1, SNU13, PAFAH1B3, TCOF1, NDUFB1, NOLC1, IPO5, FIS1, MACROH2A2, SRSF7, SDF2
Column: 41467_2023_36096_MOESM4_ESM.xlsx-T-test-sig_uniq_IDs_4_analysis-T-test_significant_and_unique_peptides_for_downstream_analysis
Caption: Comparing the mitochondrial proteome of Q**1**  Supplementary Data 1

Genes (124): KCTD12, ERLIN2, NEFM, GRSF1, SRSF3, GANAB, TUBB4B, CTTN, CRB1, MLEC, TUBB, ANXA9, HSPA8, HMGA2, RAB6A, GLG1, RAB2A, NIPSNAP3A, SNU13, SRPX, PPT1, PEX14, MANF, STMN1, NEFL, MACROH2A2, BACC1, SDF2, ALDOA, LAP3, DPYSL3, LRP1, DPYSL2, CHRNA7, TPI1, TUBB8, TRA2B, AIMP1, EIF4A3, EEF1G, SCG2, VGF, NAPB, FIS1, PPIH, PDIA6, CRMP1, TIMM10B, TUBB4A, IMMT, NUMA1, P4HB, HMOX2, SERPINI1, DCX, CENPV, STMN2, DDX5, NOLC1, PRKCH, FAU, SREBF1, CCAR2, TGFB3, RPN1, HNRNPA2B1, THNSL1, UGGT1, TPR, NDUFA8, SLC25A4, MAP1B, WTAP, SMARCC2, TPM2, METAP1, OS9, H2AC7, PAFAH1B3, DHX9, RAB1B, ACOX1, PLBD2, TPM3, BPHL, HNRNPA1, NUCB1, RAB1A, CKB, TUBB2B, EMD, ARRB1, EDA2R, PRKAR2B, RPL3, GOLGA2, UCHL1, TOMM70, LCAT, PRDX2, HNRNPH1, QDPR, GDI1, RANGAP1, HSPA5, TCOF1, HDHD5, TIMM8A, IPO5, PPIA, LYRM7, SRSF1, HYOU1, MRPL21, SRSF7, RPS8, NDUFB1, MATR3, FKBP8, HSD17B10, CALU, SUPT16H, ERP29, DNLZ
Column: 41467_2023_36096_MOESM4_ESM.xlsx-T-test-sig_uniq_IDs_4_analysis-Unnamed_1
Caption: Comparing the mitochondrial proteome of Q**1**  Supplementary Data 1

Genes (340): COL6A1, APP, CETP, NUS1, DEAF1, TGFB1, HOXD4, PTPRR, RBFOX2, FBXO32, TGFBR2, QKI, AFF4, NR1H4, EDEM1, OBP2B, ESRRA, CHD1L, EHMT2, VCP, NFE2L2, UPP1, PLIN5, GPAT4, USE1, FHIT, GPR183, CTH, LIPE, NGF, HOXD9, H3C6, THBS4, CDK5RAP3, EXOSC3, SLC37A4, DSCAML1, RGS2, PDX1, CUL4B, EGLN1, MYC, OVOL2, NBR1, PACS2, SLC2A3, WT1, COL10A1, PDIA6, NAALADL2, NR0B2, KAT2B, CHD8, ADAM10, SMAD3, MGLL, UFC1, RET, TXNIP, STXBP3, TCF3, PTP4A1, EEF2K, STK25, HNRNPA2B1, LIN28B, HIF1A, TUBB1, CDK12, RBM20, UBA5, NXF3, PEBP1, ATF6, GYS2, DSCAM, ABCA1, BMAL1, ASB9, PNPLA2, FDFT1, REST, IDH2, KHSRP, ZNF91, CDKN1A, CHCHD5, DGAT2, MYCL, FASN, RIC3, PHF21A, MAPT, RPS11, RPL35A, ATF4, MYO5A, PPP1R1A, GPAT3, ELL2, STAT4, NCK1, KCNJ5, USP37, SRI, ZNF224, NEFH, HNRNPA1, MAP2, ESR1, ALG3, NCEH1, SREBF1, CALR, EIF2AK3, RPL15, RASSF1, STK11, BDNF, ADRB2, CHCHD6, CD38, RTN4, IGF2BP2, NFU1, ZNF528, CD40, ZNF429, IGF1R, ROR1, LARP1, ERN1, SIX4, ACLY, GNAS, SRSF2, IL4, SEMA3A, SDF4, NRG4, HOXD11, MANF, ZNF85, PHF6, RPS12, DST, ERN2, SIX2, G6PC1, UCP3, PNPLA8, ACSS2, PABPN1, IL5, DGAT1, SGPP2, SFTPA2, CLOCK, E2F1, MTOR, SLC13A1, SUMO3, HOXD13, NEUROD1, BHMT, SLC30A3, BCAP31, IL15, GSK3B, CCND1, ADORA2A, HRAS, LONP1, OSBP, UBR1, C3AR1, PRKAA2, SMAD7, ATP13A2, ZNF254, FOXO1, AGRN, UBR2, RPS18, TCF4, OSR2, ZNF350, DPP4, DOHH, ACADS, LRRC8C, NUP133, ATF6B, CX3CL1, RPL11, YWHAZ, KDELR1, TOR1A, MLXIPL, ELOVL2, CREB1, RPL12, TAFAZZIN, FLI1, A2M, HSPA8, ZNF43, CASZ1, RAB22A, S100B, SALL3, KAT5, CLU, APAF1, ATP2A1, PSME3, ELOC, MYCN, ULK1, TRPC4AP, SERPINB3, EDN1, THEM6, PLN, UBA1, OSBPL8, UACA, UCHL3, AR, PIWIL1, ATN1, PGR, IL3, MYL2, ESR2, HSD17B13, ZNF382, HNF4A, APBB2, ZNF665, SIRT3, PRNP, PLA2R1, KAT2A, ZNF708, XBP1, ADIPOR2, DUOXA1, CIDEC, RETREG1, FMR1, FUBP1, MARCHF6, NEUROG1, UQCC3, SCNN1A, CTNS, EGFR, ZNF100, MAP3K12, RBBP8, SKIC2, SNCA, CFB, CASQ1, SGF29, CEBPB, GNRH1, SUMO2, TP53, ASH2L, BRD2, ECD, GPX5, WFS1, RASSF8, SRSF1, HOXD12, MOS, DIDO1, ANK3, MTSS1, SLC39A14, OGT, MMP3, FLCN, PTN, MASTL, PML, SOD1, CD24, CGA, CREBZF, LRP1, ILK, LRRC4, HSP90B1, SUPT16H, ZNF431, PLPP7, CKAP2L, RPL5, KRT19, SNAI1, H6PD, CADPS, TGS1, APOA1, COL4A1, NUP107, HSD11B1, NME1, FUT7, CREB3, CNGB3, HSPA5, HAO1, DMD, NCOA6, PPP1R3G, KIF21A, CIP2A, HTT, EPAS1, SBDS, CASP1, BBC3, ACACA, UFL1, HSF1, PIWIL4, MKNK1, PSEN1, LEPR, HYAL1, EHD2, LTBP4, IGF2R, LRRC32, CST5
Column: 41467_2023_36096_MOESM4_ESM.xlsx-IPA_of_Mito_DEPs-IPA_Upstream_Regulators_chemicals_excluded
Caption: Comparing the mitochondrial proteome of Q**1**  Supplementary Data 1

Genes (2243): USB1, FOXO6, NR4A3, FBXO44, CDKN2D, BAG1, SIRT5, NT5DC3, CCDC50, CSNK1D, PGD, ANKH, HSP90AB1, MLH1, IGSF21, CIB2, NDRG1, HCN1, ARHGEF40, RAI14, STC1, DNAJB12, UNC5C, IMPDH1, C4orf46, MEX3D, HIF3A, SH2D5, PPIL1, ATP11C, PLEKHB2, ARRDC3, WDR54, MCUR1, RELL1, FKTN, ITPR2, NIPSNAP3A, CCDC142, SPRED1, MSANTD1, CEP126, ATG13, CAST, RPRD1B, FIZ1, GLP1R, VSTM2B, SMAP1, TMEM219, TMSB10, ASIC1, INCENP, SYN3, P4HA2, MC4R, CPXM1, OLFM3, MYO1D, RICTOR, CDKL2, RGS9, ANKFY1, PCDHB14, DHFR2, VPS26B, CCT6A, DRC9, SLC43A2, MKKS, SCUBE1, PHACTR1, MGAT4B, GUCY1A2, DAPK3, RECQL4, YIPF2, ADA2, POLR3B, NBN, CDH1, GABRE, ZXDA, SLC7A11, STK32A, MEF2C, PRR29, LIFR, IRF6, EVI5L, RASGRP2, PSEN2, RNF152, ARL6, SEMA3D, DOK5, KDELR3, NFS1, PTGES, HINT2, ACVR1B, KCNJ16, FSD1L, CLGN, SIRT2, DNMT3A, H4C16, STK17B, SPRY3, KIF5B, ST6GAL2, PRKN, FHL2, GREM2, TSPAN12, ZBED8, TFDP2, PKP4, CAND2, ZNF441, KREMEN1, RAB11A, AGPAT5, PRTFDC1, PLCH1, MDC1, SMPDL3B, RTCA, NAPRT, TUBB3, CACNB3, JAKMIP1, NPTX2, PTPRK, TACC1, ADCY8, NPM2, TRIM66, SLA, RPL27A, THOC6, CGN, ZNF277, CAPN5, JRK, NDUFS4, ITM2B, TRAPPC9, CUEDC1, ATP8A2, KDF1, CHD5, EPHA3, THBS2, RPL11, ELK4, SLC25A29, RAB6A, GUCY1B1, VASH1, PTAR1, CATSPERG, SLC39A9, ZNF587B, MRPS33, TSPAN33, AGAP2, GOLGA8B, OSBPL9, SAMD15, FAR2, COL4A1, UBE2N, NR1D2, P2RY1, MEAK7, CHRM1, CDHR3, JUND, LIG4, RAB10, ZNF106, L3MBTL4, NAB2, GOLT1B, ADAMTS15, TUBB2A, GPC5, KIAA1549L, STAT1, CDIP1, NKD2, UNC5A, SHTN1, SOCS6, GLRX, VTI1B, MOB1B, PRX, PGGHG, NKAIN3, NKD1, DNAAF11, OTUB2, UBE2D4, SPOUT1, ATP6V1A, ZFAND6, BRD8, RIMS1, CCDC141, CADM1, PRKCZ, ANXA3, SERINC3, GLS, NMT1, IRGQ, PARD6A, SUPT20H, GFY, HEMK1, CLU, RAP1B, RAMP1, NDNF, AMOT, TBC1D25, BICD1, B3GLCT, GALNTL6, CBLN4, PGM1, ARID1A, CHST2, BDH2, TYRO3, FAM78A, NRXN1, MAP4, RPL26, C6orf141, ADAMTS5, SLC12A9, TET1, SEPTIN4, ATXN1, ANKFN1, MTMR12, POU3F1, CALY, CXXC5, FGF12, FKRP, KCTD8, DOC2B, RASSF4, LDAF1, PUS7, CRLF1, DGKB, PDE1B, KLF11, GABRB2, CACNA1G, GNPTAB, ACAD8, BHLHE22, PCYT2, SCN5A, FBXL14, EFNB2, ZNF181, CORO1C, RPL22, RYR3, USP45, KCNA3, TMEM79, UBXN11, ZNF740, KHDRBS3, CAPN1, ST8SIA5, DYNC1I2, TMEM268, KIAA0319, CNTN3, RBM27, PCDH10, TRIP11, ARHGAP19, TBCB, TSPYL2, KIF21B, FAM234B, CSPG5, POLR1E, NFE2L3, SCAI, RETREG1, TAL1, PIP5KL1, B9D1, GRIK2, TIMM22, ST6GAL1, BARHL2, SAMM50, IL18BP, MMP15, CLCN5, CPNE5, SRPRA, RAPGEF6, RTL1, TBC1D16, RACK1, CHRM3, MICOS10, HS6ST3, CNTNAP2, PFKL, PARD6G, NRIP1, SFT2D2, DDX50, E2F3, TSHZ2, PCK2, TCEAL7, OAZ2, SESTD1, RIMKLA, SEMA3C, OPTN, CNTN2, RGMA, CEP250, CD63, REPS2, MICAL2, RELL2, HPS1, USP12, TRHDE, RPL31, MACROD2, CDH9, MRRF, NSG1, CHIC2, MAPK9, CTNNAL1, SULF2, TESMIN, NUTM2D, TAC1, CLEC2L, GSR, CAVIN4, TMEM17, GPR26, IGFBP2, CUX1, NXT1, TESC, LIN7A, KAZN, LAMA4, ANKRD52, TSPAN18, ADAMTS8, RASGRF1, RIGI, LAMC2, CD99, OMG, CRYM, KIAA1210, DCUN1D4, MAP1LC3A, GPI, IGF2BP3, PARM1, PKP2, DOK6, CSNK2A1, ICA1, KCNMB2, MEGF11, PIK3R3, AP2B1, DCXR, DOCK5, COL18A1, VPS51, PITPNM2, EPM2A, DNAH1, ZNF660, TRIP6, WTAP, TUBA1B, SHARPIN, TSPAN14, FOSB, CCNA1, ASCC1, RTL8B, CSNK1G1, SLC17A7, RAB2B, LRR1, PGAP6, DNAJC18, GRIK4, CLDN1, TM7SF3, RRAGD, C8orf33, ELOVL2, NEK6, PHOSPHO2, KCNQ3, SDK2, PIP5K1C, MPI, AK4, LONRF1, NADK, NIPAL3, TLNRD1, GPR88, ZNF135, HADHA, ISLR2, FARP1, USP35, RALB, SNCA, AGO3, PDE10A, GGH, DIRAS3, GPD1L, DCAF16, EIF3H, SLC66A2, GNB1, NDUFS6, RALA, PHF14, CHP1, R3HDM2, GNAZ, ATP2A3, PLXNA4, PIAS4, CCND2, PLXND1, BID, ARHGAP33, ARHGEF16, SYNDIG1, TCF7L1, CPNE4, SLC44A5, PURB, SLC2A6, LHFPL3, TMEM121B, ITM2C, RBFOX1, TKT, LRRTM4, ARLN, LMF1, CAPN7, AMZ2, TRAPPC1, FRMD3, MAPK4, TBC1D1, SPMIP4, CABP1, PNMA8A, LCOR, SMURF2, GABRA5, SEMA4F, RGS4, ARL15, LGI2, ZNF141, CDH10, INPP5A, CSMD3, MAP2, RABGAP1, CLIC1, GRPR, GALNT18, CARD10, DOCK3, MTUS2, ERGIC1, ADAMTS7, ITGB1BP1, CACFD1, VANGL2, FEM1A, HMGCLL1, ATXN3, PPP1R1B, ARSD, TNKS, VDAC3, GMDS, ZNF76, RFLNB, DIAPH2, LUC7L3, LSS, PDE2A, MTMR4, KLHL13, TUNAR, HEY1, CPOX, IQCH, RIPOR2, MMGT1, DISP2, CAMK2B, TRIM16, C11orf87, CXCL14, HRH3, OPRM1, NEURL1B, DET1, STOX2, FGF17, WNK3, ERO1A, BEGAIN, FNDC9, POLR1D, NENF, HLA-C, TPP1, GRAMD1A, TMEM167A, HSD11B1L, TFAP2C, CHKA, NRGN, CCKBR, ZBTB41, KIZ, NIT2, MRPL53, TMEM38A, RALYL, CNTN1, SNX8, PNPO, FBLIM1, UBE2QL1, MGST3, PLCH2, TSPAN15, ADD3, GALNT14, LRFN4, FILIP1, HLA-DRA, COPS4, HARS1, JUP, PTDSS1, EPDR1, CASK, CEP95, VAT1L, IER2, TUSC2, IGDCC3, ZFYVE9, NRP1, SLC9A6, NXPH1, CAMK1D, CNN2, DNTTIP1, NTNG1, HOPX, DCAF15, B4GALNT3, RPL38, ASF1A, ZBTB39, C6, HBQ1, STMN3, USP51, DNAJC24, INF2, MYL12B, EPC2, PLXDC2, TMEM255A, YWHAG, KPNB1, TTC5, SMOC1, SNX22, DKK2, IPO7, HMOX2, PGM2L1, LARGE1, ESYT3, FOSL2, MCF2L2, NAB1, LRRC23, BCL2L11, GOLGA8A, KLF15, SPINT1, GTPBP8, MPZL1, PCDHB12, SLC37A4, TC2N, PTPN3, ERC1, MAMDC4, RNF144A, TET2, HPRT1, CALM1, AMMECR1L, SYBU, TATDN3, MORN3, PCF11, GJD2, FAT3, DLG2, DEK, EIF2AK3, TMEM143, BAIAP2L1, DPM2, CACNG4, FZD9, SEPTIN2, METTL9, HNRNPH2, DHFR, IQGAP2, CHST15, SLC35G1, PCDHGB6, LAMB2, AGPAT2, RNF175, CPVL, ABCC1, NDUFAF4, ARPP21, NRG1, FAM133B, SKA2, MAL2, PEG10, TIMM29, EML5, POLR3K, MTMR9, MORN4, TMPO, STX12, ATP10D, LTBP1, RUBCN, UQCR10, ARMCX1, ZNF536, TMEM44, HCCS, SPRING1, COL25A1, IGSF8, ELOC, DYNC1I1, PLEKHH2, PIAS1, ADAMTS2, SVEP1, ZNF569, MACROH2A1, RNFT2, ACLY, ZNF681, REEP5, ICOSLG, XRCC3, SSR1, IPO5, CAMK4, FMNL3, RNF128, PROC, JUN, RIMBP2, RELN, USP38, ARNT, TNNT1, WBP1L, TMEM151B, LY6E, NHSL1, ATF7IP2, FSTL1, BAZ2B, RTN4RL2, MYOM2, MAPK11, NCDN, NUP210, SRI, TMEM9, ANO3, DLX1, RCAN2, GCNA, PDE8B, ZCCHC12, IER3, PSTPIP2, PARP6, RAPGEF1, SLC39A10, TCN2, CEP19, TMEM131L, CHRM2, NRBP2, GLMP, OTUD3, KCTD1, PMVK, ANKRD29, ARRB1, NISCH, COL15A1, ETNK2, RHOBTB3, ARHGAP1, RBM42, IGSF11, DRD1, DNASE1L2, GALNT3, ECM1, VPS13A, DSTN, KCNK12, TMOD2, CNKSR2, SSC5D, WDR83, DNASE1, FAM131C, GNA13, ARHGAP20, JMJD4, N4BP3, PRMT9, PYROXD1, SHISA9, MYD88, AK3, DUSP16, CYB5A, CFL1, NMT2, GCSH, PCDH11X, CCT2, HS6ST2, SBK1, DYNLL1, ADCY1, CPEB3, PNPLA3, GDPD5, GNG2, BCL2L13, MAST3, ADAM23, WSB2, PPME1, AGRN, WNT9A, SPRED2, C12orf75, GPR153, CLN8, PALD1, AHNAK2, TXNDC11, TNFRSF21, GARIN5A, FOXJ3, STAC, SIDT1, CX3CR1, ARFGAP2, BAHD1, LPCAT2, CACNA1I, USP43, SEPTIN11, PAK4, KDM2A, CHD8, HOXC13, LHFPL6, ZBTB37, TIPE1, CDH13, ZNF362, ABCA7, FEN1, ZNF784, TTC9, PRXL2B, SH3BGRL, DDAH1, REEP6, ZNF621, SIPA1L1, MXRA8, PCMTD1, CFAP90, FXYD7, ATE1, CHRNA4, ISOC1, PPP2R2C, EPRS1, NECTIN1, IFT172, AP5B1, MAOA, UBFD1, NETO1, IL1RAP, CCDC32, C1QTNF1, MYRIP, DACH2, ZNF718, RPS6KA2, TPP2, RB1, ZKSCAN7, VCPKMT, HECA, SUDS3, ZNF512B, RELCH, OXNAD1, TMEM38B, CTSC, CCK, ZC3H15, COG8, MARCKSL1, ETS1, CACNA1H, EIF5A, SLC25A36, ATP8B4, MTUS1, STK26, MAPK14, GULP1, KIAA0513, KCNK2, ERMP1, KRCC1, PCSK6, SPOCD1, TLE3, LZIC, GOSR1, CACNG1, CIROZ, GAL3ST4, RPS24, RUNDC3B, DNAL4, DYRK1B, BSDC1, CRABP2, TRIM2, SYAP1, CDH12, PCDHB15, SLC2A3, SMC1A, PRKCD, PITPNC1, NCAM1, MLLT11, INSYN2A, CCNI, NASP, DNM3, MUC3A, SMIM45, CCT8, SAMD12, FMNL1, GCH1, SUGT1, SELENOH, LIAT1, SEMA6A, PTPRT, MYO10, OCRL, NUBPL, GAREM1, CRHBP, C1orf50, SERPINE2, HTR7, DPAGT1, PPM1D, CYSTM1, OPHN1, WWC1, PDLIM5, ZNF462, ZNF226, ZBTB10, RAD50, POGLUT3, ST8SIA3, ACTG1, E2F5, CCDC92, OGFRL1, LYRM1, IBTK, SHLD2, SYT10, EIF4E1B, RGS8, CEBPG, TPPP3, CITED1, ZNF365, EGR4, BTBD9, NUTM2B, GYS1, TOX2, POPDC3, PALLD, SLC8A1, OTUD1, C11orf96, NEK7, MCM6, KIT, OXTR, RND3, CLOCK, BCAN, RASGEF1C, MOSPD1, CHRNA6, ASPDH, VPS50, KCNA5, H2AJ, FBXL2, SNX30, AP2A1, MSI2, PLEKHG3, TIMP2, ALDH5A1, ATP2A2, ARFGEF3, POLR2M, LINS1, BCR, HMGN1, ARL8A, TMEM129, FPGS, BEST1, PDE9A, CHST1, ROBO3, TRDMT1, TRIM8, SYNJ2BP, SYNDIG1L, FILIP1L, RADX, NEGR1, CYTH1, TBC1D8, APBA2, IL6ST, BZW2, ANKRD27, RNF180, HMGN4, SH3BP4, DSC1, ANKRD24, GPRASP1, CDADC1, FN1, NSMAF, FMNL2, IGSF3, KIF3C, MEST, TNR, GRIK1, SPTBN4, HTR1A, FAT2, KCNH3, MME, TRAF3, SLC12A7, USP22, URB1, C2orf72, CSRNP1, MCTP1, KLF7, SH3GL2, RAB3D, DCLRE1A, ZNF516, DBI, WARS2, CBLN1, SRGAP3, NR4A1, PPP1R9A, PIH1D2, FAM78B, HEPH, PAN2, TIMP1, HRH1, KREMEN2, TIGD7, FOXK1, MFAP3L, HIPK2, RPS6KA1, SLC35D4, ZNF334, ARMH4, ELAVL4, PFKP, QTMAN, TUBB, STMN2, DBNDD1, GAMT, STK17A, KCNC2, VTI1A, CNTN6, ST3GAL4, SLC30A10, PLTP, SINHCAF, TCTN1, SLC4A3, MST1, RAB22A, FH, PAQR8, TAB2, GOLM2, DUSP23, FIBCD1, SPRYD4, ZDHHC23, MPP3, SETD3, OPCML, MAP4K4, CD83, NELL2, TPPP, FAM219B, UNKL, PDIA4, NEMP1, DPYSL5, CHD7, HPCAL4, CALN1, TMEM185B, B3GAT1, WSCD1, EFNB3, TJP3, SURF6, PLIN3, TIGD1, CTDSP2, RHBDL3, ST6GALNAC5, DEXI, ICMT, DOC2A, ZNF70, HECW1, SEC24D, QDPR, RRP15, C2CD2, WNT7B, MARCHF5, FGF13, SUMO3, ZNF217, SLC35F2, TMEM80, ANO5, SBNO1, HPCA, GSTK1, BAZ2A, PLA2G15, MUTYH, PLEKHG4B, ZBED11, MSL3, EPHA5, DUSP3, UBE4A, CHRNB1, PELI2, ATP2B2, RNF4, ETHE1, TRAK2, PLEKHA2, MAPK8IP2, ENAH, CYTH3, CADM2, ABCB1, LRRTM3, JAZF1, C3orf52, PIANP, MB21D2, BAALC, RASL11B, HLA-B, PMS2, PACS2, BAG5, AKT2, RBM25, CREG2, ZNF708, PPP1R9B, CCDC6, NUP50, KCNK10, ODAD3, FAM163B, TSPAN17, LSR, WEE1, DIRAS1, PPP1R18, ENAM, LGI4, CEP41, MAP7D2, DCTN5, DNASE1L1, CX3CL1, LATS2, FAM120AOS, RAB15, BRINP3, DNAJC14, ABHD17C, CRACDL, ZFHX3, CTNNA2, MINAR1, LRTM2, UNC5D, GABRA4, MET, NKAIN1, FAM107B, NBAS, LETM2, ZC3H12B, MTR, TMIE, PDHB, JPH4, RTN3, GRN, MAGED4B, TRIB2, MAPRE1, GDI2, ACTB, SNN, HCRTR2, TIMELESS, PPFIA2, PCMTD2, TRMT2A, ANO10, LARP6, DCC, CDC42SE2, TMEM150C, GALNT13, KIF5A, RTN4, GRM7, PLCB1, DIXDC1, BEND4, RUSC1, PAQR9, STAT3, SDAD1, GSTZ1, SLC30A9, ASIC4, HTN1, ZNF134, PHF21B, MAP2K2, IRF2BP2, ABCF1, ACER3, IPCEF1, NRXN3, SLC67A2, TMEM52, TET3, NDUFV3, KCNC4, ARPP19, OCIAD2, RPL15, ZNF219, DDIT3, TSPO, WWP1, YY1AP1, C14orf132, SYT9, IFT57, TMA7, TCF3, MAP10, FKBP1B, BMP2, ZSWIM7, ZNF549, LY6H, PPP1R35, ST3GAL5, NES, TPRG1L, BLOC1S6, PEX11B, ZMAT1, PITPNM3, LRRC46, PKN1, SCN9A, MARK4, LRRC37B, EIF4EBP2, ANO2, ABLIM1, ATP9A, MPPED2, PDZD2, AASDHPPT, GLI3, ACKR3, LRRC57, HECTD2, NCOA3, EPHB1, AKAP7, HSPA12A, SERPINI1, MAN2A1, VSNL1, IRF5, GOLGA4, RRAGB, PLEKHA8, PRKX, KPNA2, YOD1, CHMP2B, TTN, SLC29A1, WDR86, RAP2A, ACAA2, CUTC, CAMKK2, TMOD1, CLIP3, CACNA1D, PLBD2, ELFN1, RTN2, NCAN, TUBB4B, SLC12A4, AP3B1, DCHS2, MIA3, COMMD8, FNTA, SYNGR3, GABRD, ELAVL2, CTSL, PPP3CA, KDM4D, LIN28A, ZC3H13, ALOX12B, MMD, SLC8A2, SHF, BOK, EPHA8, ZFX, WNT16, RASGRF2, TMEM41A, SLC26A11, PYGO2, SF3B5, RGS7BP, PANX2, TRPM3, TCTA, MANBA, AJM1, OGDH, NCR3LG1, GABRB3, EXOC2, DOCK9, CCSAP, SLC7A6, GNG7, TULP3, TMEM158, WASF3, DNAJC25, MTURN, DSE, C4orf33, IPMK, HNRNPA1, ALDH1B1, EIF3I, JADE2, HSPB1, FLRT2, PPP1R12B, RAB1A, AIFM2, EPHB6, UBE3C, CDKN2AIP, TMEM132D, ANKRD40, AHI1, DCAF17, EIF4G2, NALF1, ZNF624, VCAM1, NBPF1, COPS8, ZNF678, WDR31, NECAB3, B4GALT5, AAR2, POU5F1, NSMF, KDM2B, BEAN1, TPBG, SH3GL1, AMER1, SPOCK2, SLC25A4, KCTD2, MAP1B, C1RL, HS3ST4, ATP1B3, HYOU1, DKK3, KCTD12, TRIM39, WBP4, PRKCB, RPL7, MIB1, PLEKHA1, H2BC21, RNF122, PLD1, CYB561, PDK1, LBH, SYT4, ZNF697, GATC, USP31, TMEM266, TP53, RAB3B, TMEM229B, LRRTM1, ADCY2, UBE2E3, PIM1, DDN, SYNPO2L, KNDC1, GAN, ZNF853, DYNC2I2, TMEM74B, TP53I11, PSD2, PANX1, PI15, NKAIN4, FBLN1, ULBP2, FAM184B, CPNE2, ACADVL, SOX2, ERI3, CHERP, FAM107A, MEGF10, CHPT1, RAC3, ABCC8, STX1B, VOPP1, COL4A2, NACA, VIPR1, GPRIN3, ADCY9, SYT1, SLC25A1, KIF12, SPRYD3, CHML, PNMA8B, TMEM63B, GORASP1, MARCHF4, OLA1, HSPA4, RAB8B, REX1BD, NAPB, FBXO41, PYGB, PAWR, PIGU, EMC3, CSGALNACT1, ATOSB, SIRPA, WDR41, RPL29, EXOC6B, FRMD4B, PID1, GAPVD1, RALGPS2, SAMHD1, LMO3, CCNE1, PRPS2, COQ9, B3GNT2, AFG1L, IL27RA, EMID1, CRH, OSGIN2, CEP170, ARL6IP5, POU6F1, STMN4, CBX6, KCNN1, PCNP, GALK1, RING1, STAMBPL1, GPRIN1, GPX1, BCORL1, CALCRL, TMEM245, TRPM4, DNAJC12, RPS6KL1, KPNA1, PHACTR4, EXT1, GNA12, EGFR, ST8SIA2, RBFOX3, DENND5A, SMPD3, MRPS35, PLCXD3, HBEGF, KCNJ9, CCN3, CCDC184, SGPP2, PABPC1, RDH13, FAM163A, STK32B, NAGLU, RNF20, FAM227A, PHYHIP, POFUT4, TSPAN2, ZNF32, RHOV, ADSS1, ASAH1, EXD3, KYAT3, CZIB, PNMA6F, PDE3A, PTGR3, CPNE7, GNPAT, DAAM1, OAT, DHX57, MAMLD1, ADRA2C, PHGDH, GNB3, CTBP2, B3GNT5, TES, DCBLD1, WDR47, PTBP3, SYT6, NFIX, PLEKHA6, RPL32, C2orf68, LHX4, ADAMTS18, ZHX2, KLF10, NXN, CCS, BBS4, EBPL, SLC12A6, ACTR2, MIF, GNAL, THY1, PEA15, CDKN1C, LYPD1, FRAS1, CAPN15, CAMK2G, SHANK3, SYTL5, SMTN, PACC1, FGFBP3, GFOD1, PI4KB, PDYN, DENND2A, ACAA1, TRPC3, FADS3, ASMTL, IMPACT, TRMT10A, ENDOD1, RIOX2, SLC60A1, GADD45A, COL27A1, CDH7, DLG5, SERGEF, RPL34, SV2B, HSPA8, MAP2K4, CEP15, ITCH, SUMF2, GRINA, TSKU, DESI1, RPS15A, CHRNB4, MFHAS1, COASY, ZNF215, MAP6D1, TPD52, TUBB2B, DCX, NUDT5, CDYL2, ZWILCH, CDH23, SIDT2, TBL1X, SACS, PCDHB9, TRIM36, PPP1R3E, HTRA1, TTYH1, GSS, MTA3, TIGD6, EIF3E, UNC13C, MYT1, NELFE, SYN1, MSH3, FOXJ2, GNAO1, VEGFA, RASSF2, SMYD2, LMTK1, CACNA1E, DHCR7, SNX4, DUSP6, MDK, SSBP2, SEPTIN5, VCL, KHDRBS2, WNK1, RGS7, GALNT1, EID2B, STUM, PNKD, F2R, NIBAN2, MED12L, EFHC1, EGFL6, ITM2A, PRPF40A, PCDH7, RUSF1, NOP9, MAP2K1, GRM5, UST, GTF3C4, BTNL9, PROK2, DYRK2, CAMK2A, SLC35E2B, TSHZ3, GABRG2, FAM20B, ARPC5, CHRFAM7A, JCAD, TUBB4A, GRAMD1C, PFKM, CDC27, C12orf57, KCNH5, SCN4B, SH3PXD2B, PDCD4, SHISAL1, RALGPS1, TCEANC2, MYO1B, KIF26B, TUBA4A, TMX1, BBS10, DYM, LRFN2, GPR155, METAP1D, SLC29A4, PCDHB10, PNKP, HINFP, CC2D2A, SLC1A6, DNMT1, RHOQ, TCAP, NIPA1, DUSP28, CIMAP3, SEMA3F, LMBR1, GABARAP, OLFM1, NUDT11, WFS1, STYK1, RXRA, PRDX1, SELENOW, PTCHD1, PYCR3, ADAMTSL2, ANXA7, RWDD2A, SGSM1, AK1, FHDC1, TOM1L1, SYT12, CCNG1, N4BP2, DGLUCY, BCOR, SURF1, KLC3, PLK3, SDCBP, PCSK1N, MGAT3, B4GALT2, SPARC, TMTC1, SH2D3A, LONP1, ATP2C1, SVIP, PRKCE, HDAC3, PSAP, CDS1, DOCK4, SLC35F4, TSNAXIP1, LRFN3, RSPO4, ARRDC4, UBE2E2, LAP3, MAN1A1, TSPAN6, IQSEC1, ARHGAP24, LASP1NB, FAM53B, WNT10B, CDH2, CBLL1, CYP4V2, SHISA6, MAP3K1, BLOC1S1, PABIR2, CIAO2A, VPS26A, BLOC1S5, CNOT11, NAXE, VSTM2L, PTPRU, UNC119B, SETD7, KATNBL1, GRM8, LANCL2, IRF3, RPS18, DPYSL2, CPD, NEFH, EZR, KCNA6, MTHFR, NCEH1, MYH7, AAGAB, UBAP2L, CHRM5, SLC30A3, EPHB3, PPFIA4, CYP51A1, TMEM179B, EML6, RENBP, PDE1C, SNF8, EHD4, SET, ZBED5, CBLB, PBLD, PRKAR1B, YIF1A, RASD1, PLPPR3, HACD3, METTL5, CACNA1A, MFAP2, MATK, FSD1, SLC8B1, ADRA1D, PSPH, MAGEF1, FLRT3, HSD17B14, SERTAD4, DNAJB9, MSI1, CKAP2, MARCHF8, HTN3, FSTL5, DHX37, LRRC75B, ANP32E, GLB1L2, NXPH3, SDC3, EIF3M, LTBP4, GLIPR2, EML4, TTYH3, GNG3, CCT4, RBP4, WTIP, PPP2R5C, PLCB3, UNG, MYH15, SOX1, STAT6, EVL, ATAD3C, ZNF814, ABHD2, PCP4, IGBP1, RTN1, TOMM70, ZNF268, SLCO3A1, GLRA2, SMYD5, HIC2, CTSZ, SMTNL2, SLIT1, CFAP44, PHF20L1, YPEL4, CCSER2, MFSD6, ARB2A, PDE1A, FZD4, FOXO3, SYTL2, CHRNA7, ZDHHC9, SMG5, SLC13A3, ATAT1, SYN2, SPTLC2, ZNF605, AGO1, EIF2S3, AP1G2, VAMP1, BCKDK, ARL4C, SHH, VWA7, ABAT, MSMO1, UROD, KCNA4, LRP1B, LAMA1, CC2D1B, PLPPR2, ZMYND8, SDK1, RAB40B, TAFA5, AFF1, ZIC2, HTR2A, ANK2, KDM1B, TCERG1L, TIMM17A, PHF6, REV3L, VAT1, DYDC2, SIN3B, DGAT2, CRMP1, DDAH2, ANKRD46, RBM24, WDR1, SMIM30, PRRG1, EIF3C, NAPEPLD, DNAJC27, PPP2R1A, TNS3, DOP1B, LNX1, GSN, SEPTIN8, REPIN1, IVNS1ABP, KIF13B, DGKG, SWI5, DNAJC16, DAPK1, MBD2, DPYSL3, UBA2, KLHL5, KBTBD11, SLC6A1, CAMK2N1, GPC2, MAGI3, THSD7B, BMP2K, METRN, LGI3, TRIM52, RXRG, KDM6B, IGFBP4, LAMB1, NUTF2, WDR12, DUSP5, MARCHF1, FRMD7, CAMKK1, SLC6A7, ULK1, KCNK13, TRPM2, TXN, AGO4, CUL4B, PAIP2B, DIO2, EGR3, FOXG1, KCND2, OR2W3, RPL4, PLXNA2, FAM110B, SMYD3, MEGF6, SLC35H1, JPT1, ABCB8, ECEL1, REEP1, ENTPD5, ELP4, TPGS1, CDK8, TRA2B, STAMBP, SCAMP3, MYL5, GDA, OTUD6B, EIF4B, CALB1, ZNF594, ZC3HAV1L, SYNPO, VANGL1, SMARCD3, BLOC1S3, ERLIN2, CPLANE1, SOX8, MIPEP, HID1, DIO3, NPNT, SHMT2, PTGES3, PSMB5, TBC1D30, ESYT2, APOL2, PAQR5, HDIP1, WHAMM, PTGER3, ARHGEF6, SPA17, HEATR5B, FAM124A, CCNG2, TP53RK, KCTD13, TARS2, ADCYAP1R1, IGSF9B, TRIM41, MT1F, TTC8, WRAP53, MRPL42, ATP2B4, MXD1, AGPAT3, GPCPD1, SIAE, BUD31, CBFB, HAS3, SLC36A1, SLC25A20, PIWIL4, RWDD4, CYRIB, NPM3, SSX2IP, SBF2, TLCD5, ABCC4, RAB3A, PAPSS1, AMN1, KAZALD1, GIGYF1, ATP1A1, KIAA1217, CORO7, PPP6C, ACAD10, IL13RA2, BLTP2, FEZF1, TSHZ1, NUDT10, RFTN1, RAB11FIP4, TMEM74, VAV3, C15orf61, CLSTN3, KHNYN, NR1H3, CHM, ARHGAP21, RTP5, COL26A1, SCML2, TMEM230, PALS2, SIX3, QPRT, ST6GALNAC6, MYO5A, TBC1D24, HES7, NFYA, ARPIN, GJC1, USP36, GAL3ST3, GFPT1, MMAB, KCNIP4, PPP3R1, ZFYVE26, UQCC2, MFAP3, BRPF3, PLP1, RPL12, RABEP1, CALM3, FUCA2, CDC37L1, MISO1, BAZ1A, NUAK1, LANCL3, ZNF544, SLC1A1, NDUFA8, CRYL1, UFM1, ZBTB34, NETO2, ZNF664, SUSD5, NUDT19, SEC31A, GFRA1, BCL6, KLC1, APH1B, EEPD1, PIK3AP1, VSTM4, GPRC5B, NECAB2, TAC3, CDC7, SOSTDC1, EIF3A, MAPT, H2AZ2, ATG2A, TRAPPC2, ARNT2, SSR2, PTMA, DCTN1, CCNYL1, CADM4, TENT4B, ZBTB26, GALNT17, CA12, GPR158, DUSP26, KLHL36, ONECUT2, RPL6, OLFM2, RHOA, ENTPD2, PCGF5, RAB36, CCDC88C, TUBA1A, DPF3, SH3D19, TRIM37, RBMS3, PPP2R3A, FUZ, PDIA3, MYO6, RPL37
Column: 41467_2023_36096_MOESM4_ESM.xlsx-HD_PIAS1-vs-Luc_DEGs_Morozko-HD_iPSC-neuron_PIAS1_vs_Luciferase_siRNA_DEGs_total_from_Morozko_et_al_2021
Caption: Comparing the mitochondrial proteome of Q**1**  Supplementary Data 1

Paper: PMC9908936 (part 1 of 2)
